Paper: PMC10854894
Source: Rummagene, which extracts columns of genes from supplementary tables. Genes are given as human symbols even where the study used another organism, and not in the table's order.

Column: animals-14-00386.nxml-Table_1-Gene
Genes (6): TWIST1, GAPDH, BAX, SNAI2, EGFR, SNAI1
